Paper: PMC7911577
Gene lists read by software from the paper's tables and supplementary files (Rummagene). Names were converted to human gene symbols, whatever the organism studied; row order is not kept.

Column: biomolecules-11-00188.nxml--Gene_Symbol
Caption: this superfamily recognize Gal/GalNAc residues and are expressed in several tissues as presented in **Table 10**  Human R-type lectins, their carbohydrate ligands and protein expression in the organsGALNT1GALNT2GALNT3GALNT4GALNT5GALNT6GALNT7GALNT8GALNT9GALNT10GALNT11GALNT12GALNT13GALNT14GALNT15GALNT16GALNT17GALNT18GALNTL5
Genes (19): GALNT9 GALNT4 GALNT17 GALNT1 GALNT6 GALNT13 GALNTL5 GALNT10 GALNT15 GALNT8 GALNT5 GALNT18 GALNT2 GALNT11 GALNT3 GALNT7 GALNT14 GALNT16 GALNT12
